Source: Rummagene, which extracts columns of genes from supplementary tables. Genes are given as human symbols even where the study used another organism, and not in the table's order.

Genes (6): HGF, IL6, GGT5, IL11, IGF1, ANXA3
Column: ol-21-05-12674.nxml--Factor
Caption: The strategy for reversing NSCLC drug resistance is displayed in **Table III**  Strategies to reverse non-small cell lung cancer drug resistanceJAK1HGFSTAT3IGF2JNKGGT5

Genes (6): JAK1, GGT5, STAT3, IGF2, MAPK8, HGF
Column: ol-21-05-12674.nxml--Inhibitor_of
Caption: The strategy for reversing NSCLC drug resistance is displayed in **Table III**  Strategies to reverse non-small cell lung cancer drug resistanceJAK1HGFSTAT3IGF2JNKGGT5

Paper: PMC8020389
